Paper: PMC5530927
Gene lists read by software from the paper's tables and supplementary files (Rummagene). Names were converted to human gene symbols, whatever the organism studied; row order is not kept.

Column: 12958_2017_Article_277.nxml--Gene_Name
Caption: was applied by using two-dimensional chromatography-MALDI TOF/TOF mass spectrometry. We employed high pH (pH **1**)  A list of 219 identified high-confidence HFF proteins from women underwent successful IVF by LC MALDI TOF/TOF mass spectrometry (FDR < 0.01)Matched Peptides numberAFMORM1ORM2SERPINA3SERPINA1A1BGSERPINF2AHSGA2MAMTAGTANKRD63SERPINC1APOA1APOA2APOA4APOC1APOC2APOC3APODAPOEAPOFAPOMDHX36ATRNHSPG2APOHCNDP1BTDKCTD9C4BPACPB2CPN2CNOT6CEP112CEP170CPCHD2CLUF9F10F12CCDC181C1QBC1RLC2C3C4AC4BC5C6C7C8AC8BC8GC9CFBCFHCFHR1CFISERPINA6MRC2CST3POLR2BDNAJB8DNAH11UBE2OUBR5EFCAB5ECM1FETUBFGAFGBFGGFN1LGALS3BPGSNSERPINE2GPX3GLT6D1GPR89BHPHPRUSH1CHBA1/HBA2HBBHPXSERPIND1HGFACHRGHOXA3NKX6–1HABP2IGHA1IGHG2IGHG3IGHG4IGHMIGHV1–18IGHV1–2IGHV1–24IGHV1–3IGHV1–45IGHV1–46IGHV1–69IGHV3–11IGHV3–13IGHV3–15IGHV3–23IGHV3–43IGHV3–49IGHV3–64IGHV3–66IGHV3–7IGHV3–72IGHV3–73IGHV3–9IGHV4–34IGHV4–39IGHV5–51IGKCIGKV1–16IGKV1–27IGKV1–33IGKV1–5IGKV1–6IGKV1–9IGKV1D-12IGKV1D-13IGKV1D-17IGKV1D-39IGKV2–30IGKV2D-28IGKV2D-29IGKV2D-40IGKV3–11IGKV3–15IGKV3–20IGKV3D-15IGKV3D-20IGKV4–1IGLC7IGLV1–36IGLV1–40IGLV1–47IGLV2–11IGLV3–10IGLV3–19IGLV3–21IGLV3–25IGLV6–57IGLL1IGFALSITGB4ITIH1ITIH2ITIH3ITIH4ITSN1SERPINA4KRT35KRT10KRT1KNG1LRG1LBPLUMMIFTIMP1MUC19MYH9PGLYRP2OTOL1LCATSERPINF1KLKB1SERPING1SERPINA5PLGSCMH1PDCD6IPMKI67ACPPAMBPSERPINA10TGM7F2RBP4SASH1SEMG1SEMG2SIK1TFALBSAA4APCSPON1SHBGSPARCTENM4CLEC3BSERPINA7TTNTAF1TMEM198TTRVCANGCPROCPROS1VTNZNF613AZGP1
Genes (153): ECM1 ORM2 DHX36 APOD SERPINE2 ITIH1 APOA1 HOXA3 APCS SASH1 HABP2 TF C4A RBP4 SERPINA5 POLR2B FGA GPHRB F10 C8A ATRN MKI67 CLEC3B SERPINA7 C4BPA FETUB F12 ALB ITIH4 CLU C4B SERPINF1 APOA4 AZGP1 SHBG TIMP1 CP C1QB KNG1 FN1 ITSN1 PDCD6IP VTN SERPING1 APOH SERPINC1 C5 APOE SERPINA3 C1RL CEP112 C8G GC UBR5 CST3 IGLL1 AGT CPN2 HSPG2 SCMH1 APOC1 USH1C KRT10 MRC2 BTD CFB C9 CCDC181 CFHR1 VCAN MYH9 SPARC FGB HPX ITIH2 DNAJB8 GPX3 A2M KRT35 F2 HGFAC PLG APOC3 LCAT SERPINF2 HBB TGM7 SEMG1 OTOL1 F9 TTN SAA4 KCTD9 C6 PROC HPR AHSG GSN UBE2O TMEM198 ITIH3 MIF SERPIND1 TAF1 C2 SEMG2 AMT HRG DNAH11 C3 PROS1 CHD2 TENM4 TTR LGALS3BP ANKRD63 MUC19 KRT1 CPB2 CNOT6 SERPINA1 A1BG HP SERPINA6 APOM ORM1 SERPINA4 AMBP KLKB1 SERPINA10 APOF APOA2 CFH IGFALS AFM LRG1 CEP170 PGLYRP2 CFI ZNF613 SIK1 LBP ACP3 PON1 C8B ITGB4 EFCAB5 CNDP1 C7 LUM APOC2 FGG GLT6D1
